Gene lists read by software from the paper's tables and supplementary files (Rummagene). Names were converted to human gene symbols, whatever the organism studied; row order is not kept.

Genes (30): ADAMTS2, APOE, ASPN, BGN, BMP1, CDH11, COL10A1, COL11A1, COL12A1, COL1A1, COL1A2, COL3A1, COL4A2, COL5A1, COL5A2, COL6A3, COL8A1, FAP, FBN1, FN1, IGFBP7, LGALS1, NID2, SERPINH1, SPARC, SPP1, THBS2, THY1, TIMP1, VCAN
Column: jcav11p4933.nxml--Up-regulated_genes
Caption: of mRNA-miRNA, mRNA-lncRNA and miRNA-lncRNA pairs in the established network. As shown in Table **2**  The correlations of mRNA-miRNA, mRNA-lncRNA and miRNA-lncRNA pairs in the established network by starBase databasehsa-mir-29a-3pmRNACOL3A1FBN1COL5A2SPARC

Genes (30): ALDH1A1, ATP4A, CHGA, GAST, GNB1, HMOX1, HSP90AA1, IFIT2, IFIT3, IRF7, ISG15, KEAP1, MAP3K7, MX1, MX2, MYD88, NEDD4L, NQO1, OASL, RIPK1, RSAD2, SHH, SMAD3, SST, TAB2, TBK1, TLR3, TP53, TRAF6, UBE2D3
Column: jcav11p4933.nxml--Unnamed_2

Paper: PMC7378928
